Paper: PMC1635265
Source: Rummagene, which extracts columns of genes from supplementary tables. Genes are given as human symbols even where the study used another organism, and not in the table's order.

Column: gkl595.nxml--Unnamed_6
Caption: UniGene in 30 human tissues. The list of the tissues can be found in **Table 1**  Summary of the predictionsUSFFOXJ2MIF1ELK1FREAC7E2FAFP1RSRFC4COUP-TF/HNF4SRFHNF4alphaLHX3ICSBPLBP1ETFE12CREBATFLMO2 complexNKX6-2FOXO1NFKB1BACH1SP1c-Ets-1E4BP4
Genes (10): POU3F2, CRX, TEAD2, LHX3, ZEB1, ETV4, HNF1A, SREBF1, MZF1, NRF1

Column: gkl595.nxml--Unnamed_7
Genes (15): MEF2A, FOXI1, NRF1, HNF4A, VDR, TBP, VSX2, MYOD1, BPTF, HNF1A, MAZ, ELF1, SRF, FOXO4, TEAD2

Column: gkl595.nxml--Unnamed_8
Genes (17): SP1, NKX6-2, SRF, ELK1, FOXJ2, BACH1, FOXO1, FOXL1, NFIL3, LHX3, ELSPBP1, CREB1, MEF2A, TEAD2, HNF4A, IRF8, NFKB1
